Paper: PMC8821881
Gene lists read by software from the paper's tables and supplementary files (Rummagene). Names were converted to human gene symbols, whatever the organism studied; row order is not kept.

Column: fonc-11-801691.nxml--CINSARC_signature
Caption: SARComas database which contains 67 genes associated with sarcoma aggressiveness and poor prognosis (44) (**Table 3**)  Significantly upregulated genes (p < 0.05) are associated with the CINSARC signatureCell cycle(3 out of 3)FOXM1ASPMMitosis checkpoint(9 out of 9)CCNB2CCNB1CKS2CDC7MELKCDCA3CDC45CDC20Chromosome biogenesis(21 out of 26)SMC2CHEK1H2AFXMCM2AURKAAURKBMAD2L1BUB1SGOL2PTTG1CENPENUF2CDCA8ZWINTTOP2ABUB1BESPL1MCM7CENPLBIRC5Kinesin complex(8 out 8)KIF15KIF23KIF4AKIF14KIF18AKIF20AKIF2CCytokinesis(4 out 4)ANLNPBKPRC1Spindle and centrosome(8 out of 12)PLK4TPX2CDC6NEK2CEP55TTKFBXO5DNA replication and repair(2 out of 2)RNASEH2AOther(2 out of 3)TRIP13
Genes (49): ANLN ASPM AURKA AURKB BIRC5 BUB1 BUB1B CCNB1 CCNB2 CDC20 CDC45 CDC6 CDC7 CDCA3 CDCA8 CENPE CENPL CEP55 CHEK1 CKS2 ESPL1 FBXO5 FOXM1 H2AX KIF14 KIF15 KIF18A KIF20A KIF23 KIF2C KIF4A MAD2L1 MCM2 MCM7 MELK NEK2 NUF2 PBK PLK4 PRC1 PTTG1 RNASEH2A SGO2 SMC2 TOP2A TPX2 TRIP13 TTK ZWINT

Column: Table_1.docx-0-Gene
Caption: Importantly, several of the top upregulated genes (FC > 5) were associated with sarcomagenesis (**Supplementary Table 1**)  Click here for additional data file
Genes (44): ANLN AURKB CCBE1 CCNA2 CCNB1 CCNB2 CDCA2 CDK1 CDKN3 CENPF CKS2 CNN1 DEPDC1 DTL FOXM1 H1-5 H2BC14 H3C2 HAS2 HJURP KIF18A KIF20A MASP1 MKI67 MYLK MYOCD NCAPG NDC80 NUF2 PCLAF PLK1 PLK4 PRC1 PTTG1 RACGAP1 SLIT2 SMYD3 SPC25 STMN1 TNC TOP2A TPX2 UBE2C ZIC1
